Paper: PMC5296369
Gene lists read by software from the paper's tables and supplementary files (Rummagene). Names were converted to human gene symbols, whatever the organism studied; row order is not kept.

Column: fimmu-08-00107.nxml--Type_of_phenotype
Caption: identify microRNAs against transcription factors required for M1 cell, we submitted IRF5 (GENE ID **3**)  Predicted microRNA against different transcription factors playing role in M1/M2 plastcityIRF5IRF1SOCS 1STAT1STAT2IRF4SP1SP3SOCS2SOCS 3KLF4STAT6Peroxisome proliferator-activated receptor (PPAR)-δPPAR-γPPAR-α
Genes (8): SP3, STAT2, SP1, STAT6, KLF4, STAT1, SOCS2, IRF1

Column: fimmu-08-00107.nxml--Transcription_factors
Genes (10): IRF1, KLF4, SP3, IRF5, SP1, STAT2, STAT1, IRF4, STAT6, SOCS2
